Paper: PMC11274089
Source: Rummagene, which extracts columns of genes from supplementary tables. Genes are given as human symbols even where the study used another organism, and not in the table's order.

Column: antioxidants-13-00757.nxml-Table_1-Transcript
Genes (7): ACTB, CDKN1A, SLC7A11, PTGS2, NFE2L2, CHAC1, GPX4
